Paper: PMC5217299
Gene lists read by software from the paper's tables and supplementary files (Rummagene). Names were converted to human gene symbols, whatever the organism studied; row order is not kept.

Column: 12906_2016_Article_1504.nxml--Corresponding_CYP450s
Caption: reaction monitoring (SRM) pairs of each substrate and its metabolite are reported in Table **3**  MRM chromatogram by UHPLC/MIS/MS method for each subject from a normal assay sampleCYP1A2CYP2C9CYP2C19CYP2D6CYP2E1CYP3AISTD
Genes (6): CYP2D6, CYP3A4, CYP2C19, CYP1A2, CYP2E1, CYP2C9
